Paper: PMC6365791
Source: Rummagene, which extracts columns of genes from supplementary tables. Genes are given as human symbols even where the study used another organism, and not in the table's order.

Column: asj-2018-0108.nxml--Gene_name
Caption: comparing the expression profile of different genes in both controls and induced samples (4A-F) (**Table 3**)  Expression profile of hypothetical genes in different organs of scoliotic rats in comparison to the control ratsOsteocalcinmPTNPTNTIMP2MMP2MMP9IL1IL6TNF-α
Genes (7): GAPDH, IL1A, IL6, MMP2, MMP9, PTN, TIMP2

Column: asj-2018-0108.nxml--Gene
Genes (6): IL1A, IL6, MMP2, MMP9, PTN, TIMP2
